Paper: PMC13615004
Source: Rummagene, which extracts columns of genes from supplementary tables. Genes are given as human symbols even where the study used another organism, and not in the table's order.

Column: 401_2026_3091_MOESM3_ESM.xlsx-Suppl_Table_2B-Supplementary_Table_2B_Curated_kinase_assignments_to_therapeutically_relevant_signaling_categories
Genes (22): AKT1, ATM, ATR, BRAF, CDK2, CDK4, CDK6, EGFR, ERBB4, FYN, KIT, KRAS, LCK, LYN, MTOR, PDGFRA, PDGFRB, PIK3CA, PTEN, SRC, WEE1, YES1

Column: 401_2026_3091_MOESM6_ESM.xlsx-Suppl_Table_5A-Unnamed_1; 401_2026_3091_MOESM6_ESM.xlsx-Suppl_Table_5B-Unnamed_1
Genes (129): AGT, AKT1, AKT2, AKT3, ANXA1, APP, ATM, ATR, AURKA, AURKB, BDNF, BRAF, CALM1, CALM2, CALM3, CAMK2A, CAMK2B, CAMK2D, CAMK2G, CDC7, CDH1, CDK1, CDK12, CDK2, CDK4, CDK5, CDK5R1, CDK6, CDK7, CHEK1, CHEK2, CSNK1A1, CSNK2A1, CSNK2A2, CSNK2B, DYRK1A, DYRK2, EGF, EGFR, F2, FGF2, FYN, GCG, GH1, GPI, GSK3A, GSK3B, HGF, HIPK2, HRAS, HSPB1, IFNG, IGF1, IL2, INS, JAK2, JUN, LCK, LCN2, LRRK2, LYN, MAP2K1, MAP3K14, MAPK1, MAPK10, MAPK11, MAPK12, MAPK13, MAPK14, MAPK3, MAPK8, MAPK9, MAPKAPK2, MAPT, MARK1, MTOR, NUAK1, PAK1, PAK2, PAK4, PDPK1, PIM1, PIM2, PLK1, PRKAA1, PRKAA2, PRKAB1, PRKAB2, PRKACA, PRKACG, PRKAG1, PRKAG2, PRKAG3, PRKCA, PRKCB, PRKCD, PRKCE, PRKCI, PRKCQ, PRKCZ, PRKD1, PRKDC, PRKG1, PRKG2, PTK2B, PTPN2, RAB4A, RAC1, RAF1, RHOA, ROCK1, RPS6, RPS6KA1, RPS6KA2, RPS6KA3, RPS6KA5, RPS6KB1, RPS6KB2, SGK1, SRC, STAT1, TBK1, TFRC, TGFB1, TMED9, TNF, TSC2, ULK1, YES1

Column: 401_2026_3091_MOESM7_ESM.xlsx-Suppl_Table_6B-Unnamed_1
Genes (10): AKT1, ATM, ATR, CDK1, EGFR, MAPK1, MAPK3, PRKCA, SRC, YES1

Column: 401_2026_3091_MOESM7_ESM.xlsx-Suppl_Table_6B-Unnamed_4
Genes (11): ADD1, CANX, CTNNB1, EGFR, GFAP, HSPB1, MAPT, MARCKS, NPM1, SRSF3, TRIM28
